Paper: PMC12660451
Source: Rummagene, which extracts columns of genes from supplementary tables. Genes are given as human symbols even where the study used another organism, and not in the table's order.

Column: 10157_2025_2741_MOESM1_ESM.docx-0-ACTN4
Genes (10): COQ8B, CD2AP, ARHGDIA, ANKFY1, ANLN, ARHGAP24, COL4A5, AVIL, COL4A3, COL4A4

Column: 10157_2025_2741_MOESM1_ESM.docx-0-COQ2
Genes (11): FAT1, ITGA3, GON7, CRB2, DLC1, GAPVD1, EMP2, ITGB4, COQ6, CUBN, INF2

Column: 10157_2025_2741_MOESM1_ESM.docx-0-ITSN1
Genes (11): KANK4, MAFB, KANK2, ITSN2, LMNA, KIRREL1, LMX1B, LAGE3, KANK1, LAMA5, LAMB2

Column: 10157_2025_2741_MOESM1_ESM.docx-0-MAGI2
Genes (11): NPHS2, NUP133, NUP205, NUP93, NUP85, MYO1E, NUP160, NPHS1, OSGEP, MYH9, NUP107

Column: 10157_2025_2741_MOESM1_ESM.docx-0-PAX2
Genes (11): TBC1D8B, PRDM15, PLCE1, SGPL1, SMARCAL1, TP53RK, SCARB2, PODXL, PDSS2, TNS2, PTPRO

Column: 10157_2025_2741_MOESM1_ESM.docx-0-TPRKB
Genes (7): TRIM8, TRPC6, XPO5, WDR73, WT1, WDR4, TTC21B
